Source: Rummagene, which extracts columns of genes from supplementary tables. Genes are given as human symbols even where the study used another organism, and not in the table's order.

Genes (5): SFTPC, MUC5B, SFTPA2, TGFB1, MUC2
Column: mrm-20-1-1027.nxml-Table_2-Gene

Paper: PMC12320957
